Gene lists read by software from the paper's tables and supplementary files (Rummagene). Names were converted to human gene symbols, whatever the organism studied; row order is not kept.

Genes (5): BAG6, C6orf47, CLIC1, GPANK1, PRB3
Column: 12984_2020_Article_790.nxml--Group
Caption: highly correlated with the mean SARA score. The predicted scores, ps (all tests, Table **9**)  Statistical measurements of binary classification and SARA scores correlation from different combination of testsG1G2G3G4G5G6All tests

Paper: PMC7718681
